Paper: PMC9315302
Source: Rummagene, which extracts columns of genes from supplementary tables. Genes are given as human symbols even where the study used another organism, and not in the table's order.

Column: fphar-13-921337.nxml--Targets; fphar-13-921337.nxml--Protein
Caption: highest beating rank are selected and analyzed in charts. The results are shown in **Table 2**  Molecular docking binding energyAKT1GAPDHTNFMAPK3IL6
Genes (5): AKT1, GAPDH, IL6, MAPK3, TNF
